Paper: PMC5333489
Source: Rummagene, which extracts columns of genes from supplementary tables. Genes are given as human symbols even where the study used another organism, and not in the table's order.

Column: v1.xml-Table_3-Gene
Genes (17): ARHGEF38, CCDC91, CYLC2, EDA2R, ELAVL2, EYS, HIVEP3, LPP, LRBA, MOV10, MSRA, NEDD9, OR2T10, OR52M1, RALGAPB, YTHDC1, ZWILCH
